Paper: PMC9886283 (part 168 of 238)
Gene lists read by software from the paper's tables and supplementary files (Rummagene). Names were converted to human gene symbols, whatever the organism studied; row order is not kept.

Column: Table1.XLSX-target_module_dn_symbol-Unnamed_125
Caption: Click here for additional data file
Genes (2480): A2M AAMDC AARS1 AASS ABCD1 ABCD2 ABCD3 ABCE1 ABCG1 ABHD10 ABHD18 ABHD8 ABI3BP ABITRAM ACACB ACADM ACADS ACADSB ACADVL ACAT1 ACAT2 ACD ACE ACLY ACP2 ACSF2 ACSL1 ACSL5 ACSL6 ACTB ACTC1 ACTN3 ACTN4 ACTR1A ACTR1B ACTR3 ACTR3B ACVR2A ACVRL1 ADAM12 ADAM17 ADAM30 ADAMTS3 ADAMTSL3 ADAP2 ADARB2 ADCY9 ADGRA3 ADGRB1 ADGRE2 ADM2 ADNP ADO ADORA1 ADPGK ADSS2 ADTRP AFAP1 AFG3L2 AGA AGAP2 AGO1 AGO3 AGO4 AGPAT1 AHDC1 AK1 AK2 AKAP10 AKAP12 AKAP7 AKR1B1 AKR1C3 AKR7A2 AKR7A3 AKTIP ALDH1A1 ALDH3B1 ALDH5A1 ALDOA ALG5 ALG6 ALOX15B AMD1 AMIGO2 AMPH AMT ANAPC1 ANKEF1 ANKRD10 ANKRD12 ANKRD2 ANO2 ANP32B ANP32E ANXA11 ANXA2 ANXA3 ANXA4 ANXA6 ANXA7 AP1AR AP2B1 AP4E1 AP5M1 APBB3 APEX1 APEX2 API5 APOC1 APOD APOLD1 APP APPL1 APRT APTX AQP4 ARAP1 ARCN1 ARFIP2 ARG1 ARHGAP17 ARHGAP29 ARHGAP33 ARHGAP35 ARHGDIA ARHGEF40 ARID1A ARIH1 ARL1 ARL2 ARL3 ARL4A ARL6IP4 ARL6IP5 ARMC1 ARMC9 ARMCX3 ARMCX6 ARMH3 ARNT2 ARPC1B ARPC4 ARPC5 ARSB ARSD ARSF ART4 ASB1 ASB8 ASCC3 ASF1A ASF1B ASMTL ASPM ASS1 ASXL1 ATAD2 ATAT1 ATF1 ATF3 ATF5 ATF6 ATG13 ATG2B ATMIN ATP11A ATP1B1 ATP1B3 ATP2A2 ATP2A3 ATP2B3 ATP2C1 ATP5F1A ATP5F1C ATP5F1E ATP5IF1 ATP5MC1 ATP5MC2 ATP5MC3 ATP5ME ATP5MJ ATP5PD ATP6V0B ATP6V0D1 ATP6V1D ATP6V1F ATXN7L3B AUNIP AURKA AURKAIP1 AXL BABAM1 BAG1 BAG3 BANP BAP1 BASP1 BATF BAZ1A BAZ1B BAZ2A BBIP1 BBS10 BBS7 BCAM BCAP29 BCAR3 BCCIP BDH2 BET1 BEX4 BHLHE41 BID BIN1 BIRC5 BLCAP BLK BLVRB BMERB1 BMP2K BMP7 BNIP3 BPNT2 BRIX1 BRMS1 BSDC1 BSN BTG2 BTN2A2 BUB1 BUB1B BZW1 C11orf21 C11orf24 C1D C1QBP C1QTNF1 C1S C1orf174 C2CD3 C2orf42 C5AR1 C5orf15 C6orf47 C9orf40 CA2 CAB39 CACNA1C CACNA1D CACNA1G CACNG2 CACNG4 CACTIN CACYBP CAD CALCOCO1 CALCOCO2 CALD1 CALML3 CALU CALY CAMK1D CAMK2A CAMK2N1 CAMP CAMTA2 CANX CAP1 CAPN11 CAPN15 CAPN3 CAPZA1 CARHSP1 CARM1 CARS1 CARS2 CASC3 CASP7 CASQ2 CAT CAVIN2 CBFA2T2 CBFB CBR1 CBR4 CBS CCDC106 CCDC177 CCDC6 CCDC85B CCL21 CCL23 CCL8 CCN2 CCNA2 CCNB2 CCND2 CCNI CCNJ CCNT1 CCP110 CCT2 CCT4 CCT7 CD14 CD151 CD1C CD300C CD320 CD34 CD44 CD53 CD68 CD72 CD81 CD9 CD93 CDADC1 CDC123 CDC20 CDC25B CDC25C CDC42EP4 CDC50A CDC6 CDC7 CDCA8 CDH2 CDH4 CDH6 CDK1 CDK14 CDK2AP1 CDK2AP2 CDK3 CDK4 CDK8 CDK9 CDKL2 CDKN1A CDKN1B CDKN2D CDR2 CELF2 CELSR2 CENPB CENPE CENPF CENPI CENPM CEP131 CEP15 CEP162 CEP164 CEP170 CEP170B CEP295 CES2 CFAP46 CHAF1A CHAF1B CHCHD2 CHD3 CHEK1 CHERP CHIC2 CHM CHMP1B CHMP4A CHMP7 CHORDC1 CHPT1 CHST1 CHST3 CHST8 CHUK CIAO3 CIAPIN1 CIITA CINP CIRBP CISD1 CIT CKAP4 CKAP5 CKMT2 CLASRP CLCA2 CLCF1 CLCN4 CLCN6 CLCN7 CLDN15 CLDN18 CLDN8 CLDND1 CLEC10A CLEC16A CLEC2B CLEC5A CLIC4 CLINT1 CLK4 CLPB CLSTN1 CLSTN3 CLTA CLTC CMC2 CNBP CNNM1 CNOT7 CNOT9 CNTN2 COA1 COA3 COA4 COASY COG4 COL13A1 COL14A1 COL15A1 COL18A1 COL1A1 COL4A1 COL4A4 COL4A5 COLEC11 COLGALT1 COMMD4 COPG1 COPS2 COPS3 COPS4 COPS6 COPS7A COQ2 CORO1A CORO1C COTL1 COX10 COX11 COX15 COX16 COX4I1 COX6A1 COX6B1 COX7A2 COX8A COXFA4 COXFA4L2 CPED1 CPLANE1 CPNE3 CPSF6 CPTP CRABP1 CRABP2 CRB1 CRCP CREM CRHR1 CRISPLD2 CRK CRLF3 CROCC CRYL1 CRYZ CSE1L CSK CSNK1E CSNK2B CSRNP2 CSRP2 CST7 CSTB CSTF1 CSTF2 CSTF2T CTBP2 CTDNEP1 CTDP1 CTDSP1 CTH CTIF CTNNAL1 CTNND1 CTPS1 CTPS2 CTR9 CTSO CUL2 CUX2 CWH43 CXCL10 CXCL9 CYB561D2 CYB5R3 CYBC1 CYCS CYFIP1 CYFIP2 CYP27B1 CYP2D6 CYP3A5 CYP4F3 CYP7B1 CYTIP DAG1 DAP DAPP1 DARS1 DARS2 DAZAP2 DBF4 DBR1 DCAF1 DCAF11 DCAF15 DCAF4 DCAF6 DCK DCPS DCTD DCTN3 DCTPP1 DCXR DDHD2 DDT DDX21 DDX39A DDX46 DDX47 DDX50 DDX52 DENND1B DENND2A DENND4A DENND4B DENND5A DENND6B DENR DEPDC5 DERA DERL1 DGKA DGKG DHODH DHX15 DHX40 DIMT1 DIO1 DIP2A DIPK2B DKC1 DKK1 DLAT DLC1 DLD DLG2 DLG3 DLGAP5 DLK1 DMAC2 DMXL1 DNA2 DNAAF2 DNAI7 DNAJA3 DNAJB2 DNAJB4 DNAJC10 DNAJC12 DNAJC28 DNAJC7 DNAJC9 DNAL4 DNM1 DNM2 DNTTIP2 DOC2A DOCK5 DOLK DPAGT1 DPF2 DPH5 DPM2 DPYSL2 DRAM1 DRAP1 DRC11 DRC4 DRC8 DRG1 DRG2 DTL DTX2 DTX4 DTYMK DUS4L DUSP11 DUSP4 DUSP8 DVL1 DYM DYNLRB1 DYNLT1 DYNLT3 DYRK1A DYRK1B DZANK1 E2F3 E2F8 EAPP EBNA1BP2 ECD ECHS1 ECI2 ECM2 EDAR EDEM1 EDF1 EDIL3 EDN1 EEF1A1 EEF1AKMT3 EEF1D EFCAB11 EFCC1 EFEMP2 EFHD2 EFNB1 EFNB3 EGFL6 EGR2 EHBP1 EHBP1L1 EHD1 EHD3 EHD4 EHMT1 EHMT2 EIF1 EIF2B2 EIF3E EIF3F EIF3I EIF3K EIF4A3 EIF4B EIF4EBP2 EIF5 ELAVL1 ELAVL2 ELF4 ELF5 ELOVL1 ELOVL4 ELP1 EMC2 EMC9 EMD EML1 EMP3 EN1 ENDOG ENO1 ENOPH1 ENPEP EP400 EPB41L4A EPHA2 EPHA4 EPHB6 EPHX2 EPM2A EPRS1 EPS8L1 ERBB2 ERC1 ERCC5 ERCC6L ERG28 ERGIC2 ERGIC3 ERH ERI2 ERLIN1 ERO1B ERP44 ESD ESRRG EWSR1 EXOC2 EXOSC2 EXOSC8 EXOSC9 EXT1 EXTL1 EZH1 EZH2 FAAH FABP5 FABP7 FAHD2A FAIM FAM107A FAM110B FAM111A FAM114A1 FAM120A FAM149B1 FAM20B FAM3A FANCG FARP1 FASTKD3 FAT1 FAT2 FAU FAXDC2 FBXL2 FBXL6 FBXO21 FBXO28 FBXO42 FBXO5 FBXO7 FBXO9 FBXW11 FCGR2B FCRL2 FDFT1 FDPS FEM1B FEN1 FER FERRY3 FGD2 FGF14 FGF5 FGF7 FGFR1 FGL2 FHL3 FILIP1L FJX1 FKBP1A FKBP8 FKBPL FLNA FLOT2 FLT1 FLT3 FLT4 FMNL1 FN1 FN3KRP FNBP1 FOSL2 FOXC2 FOXD2 FOXF2 FOXN1 FOXO1 FOXO3 FPR3 FRAT2 FRMPD1 FRMPD4 FSTL1 FTSJ1 FURIN FUT6 FUZ FZD1 FZD10 FZD5 G6PC3 GAA GABPB1 GABRA4 GABRG2 GABRG3 GADD45B GADD45GIP1 GAGE1 GALC GALE GALNT11 GALNT2 GANAB GAR1 GAS2L1 GATA6 GATAD2A GATD3 GBX2 GCKR GDAP1L1 GDF15 GDI2 GDPD3 GEMIN2 GET3 GFAP GFER GFOD2 GFPT2 GFRA2 GFUS GGA3 GGCX GGNBP2 GGT5 GID4 GINS2 GINS3 GJA4 GJA5 GLB1 GLG1 GLI1 GLT8D1 GLTP GLUL GMCL1 GMDS GMPPA GMPR2 GNA14 GNAI2 GNAS GNAZ GNB1L GNB5 GNG12 GNL2 GNS GOLPH3 GOSR2 GPAA1 GPI GPLD1 GPM6A GPN1 GPR143 GPR171 GPR176 GPR39 GPR65 GPS1 GPT GPX1 GRAMD1B GRHPR GRIA1 GRIK4 GRIN1 GRK6 GRP GRPEL1 GRSF1 GSAP GSK3A GSPT1 GSR GSS GSTM3 GSTM4 GSTZ1 GTF2B GTF2E2 GTF2F1 GTF2H4 GTF2IRD1 GTPBP2 GTPBP3 GYPC GZMH H2AC6 H2AX H2BC12 H3-3B HADHA HAT1 HAX1 HBP1 HBQ1 HBS1L HCFC2 HDAC1 HDAC11 HDAC2 HDAC3 HDAC6 HDAC7 HDDC2 HDGF HDHD3 HDHD5 HEATR1 HECA HERC4 HGD HGH1 HGSNAT HIC1 HIC2 HIF1A HIF3A HIGD2A HIRIP3 HIVEP1 HJURP HK3 HLA-B HLA-DQB1 HLA-F HLF HMG20B HMGB2 HMGCL HMGCS1 HMGN1 HMGN2 HMGXB3 HMMR HMOX1 HNRNPA1 HNRNPC HNRNPDL HNRNPF HNRNPR HNRNPUL1 HOOK1 HOOK2 HOXA10 HOXA11 HOXA4 HOXB7 HOXC5 HPGDS HPRT1 HPS1 HRH3 HS1BP3 HS2ST1 HS6ST1 HSBP1 HSD17B10 HSD17B11 HSD17B3 HSD17B7 HSP90B1 HSPA14 HSPA8 HSPB1 HSPB3 HSPD1 HSPE1 HTR1E HTR2B HYI IARS1 IBTK ICAM3 ICE1 ICMT ICOSLG IDO1 IFI16 IFIT5 IFITM3 IFNAR1 IFRD2 IFT52 IFT56 IGF2BP2 IGFBP2 IGFBP4 IGSF9B IKBKG IKZF2 IKZF3 IL10RA IL13RA2 IL18R1 IL1RAPL1 IL23A IL32 IL33R IL36RN IL3RA ILK IMP3 IMPA2 IMPDH2 INA INPP1 INPP5A INPP5E INTS1 INTS11 IPCEF1 IPO5 IPO7 IQSEC3 IRAK1 IRAK4 IRF2BP1 IRX4 IST1 ISYNA1 ITCH ITGA1 ITGAE ITGB1BP1 ITGB5 JAK2 JAK3 JAM3 JMJD1C JPH2 JPT1 KARS1 KAT6A KAT7 KATNIP KCNA1 KCNAB3 KCNB1 KCND3 KCNH2 KCNIP2 KCNJ2 KCNJ3 KCNK3 KCNMB1 KCNV1 KCTD13 KCTD15 KCTD17 KCTD9 KDELR1 KDELR3 KDM2A KDM4D KDM5C KDM7A KDM8 KEAP1 KHDRBS1 KHDRBS2 KIAA0319 KIAA0513 KIF15 KIF21B KIF23 KIF2C KIF4A KIF5B KIFAP3 KITLG KL KLF11 KLF13 KLF3 KLF7 KLF8 KLHL20 KLK10 KLK13 KLKB1 KLRB1 KLRD1 KMT2B KNL1 KNTC1 KPNA5 KPNB1 KPTN KRIT1 KRT10 KRT17 KRT18 KRT2 KRT31 KRT37 KRT5 KRT75 KRT9 L2HGDH LAMB1 LAMB4 LAMC1 LAMC3 LAMTOR3 LANCL1 LAP3 LARP1 LARP4 LARS2 LBR LCMT2 LDAH LDHB LDLR LEF1 LEP LFNG LGALS1 LGALS3 LGALS3BP LGMN LHX2 LIAS LILRB1 LILRB2 LILRB3 LILRB4 LIMD1 LIMD2 LIMS1 LIN37 LIPA LIPG LLGL1 LMAN1 LMNB2 LMO3 LPAR6 LPGAT1 LRIF1 LRP1 LRP10 LRP2 LRP4 LRRC20 LRRC23 LRRC8B LRRK1 LRRTM4 LSAMP LSM1 LSM2 LSM3 LSM5 LST1 LTBP3 LUC7L2 LUM LUZP2 LY6H LYPD3 LYPLA2 LYRM1 LYRM4 LZTS1 MAD2L1 MADD MAGOHB MAK MAK16 MAN2B2 MAN2C1 MANBA MANEA MAP1B MAP2 MAP3K12 MAP3K2 MAP3K4 MAP3K5 MAP4K4 MAPK7 MAPK8 MAPK9 MAPKAP1 MAPKAPK3 MAPRE3 MARCKSL1 MATN2 MAU2 MBTD1 MC4R MCC MCF2 MCM10 MCM3 MCM5 MCM7 MCOLN3 MCPH1 MCUB MDC1 MDH1 MDH2 MEAK7 MED12 MED21 MED25 MED28 MED6 METRN METTL17 METTL25B METTL4 METTL9 MEX3D MFAP2 MFGE8 MFN2 MGLL MIA3 MICALL1 MID2 MIF MIS18A MKNK1 MKS1 MLEC MLF1 MLXIP MMACHC MMADHC MMD MMP12 MMP2 MMP24 MMP28 MMUT MNS1 MNT MON1B MORC2 MORC4 MORF4L2 MPDZ MRGBP MRM3 MRPL12 MRPL16 MRPL19 MRPL2 MRPL20 MRPL23 MRPL24 MRPL49 MRPL58 MRPS11 MRPS12 MRPS15 MRPS16 MRPS2 MRPS27 MRPS30 MRPS33 MRPS35 MRPS7 MSH2 MSH3 MSMO1 MSRB2 MSX1 MTDH MTERF3 MTHFD1 MTHFD2 MTHFSD MTM1 MTMR2 MTOR MTRR MTUS1 MUTYH MXD3 MXI1 MYBL2 MYC MYCBP MYCT1 MYF5 MYG1 MYH7B MYL6B MYO15B MYO1C MYO1D MYO5C MYO6 N4BP2L1 N4BP2L2 N4BP3 NAA15 NAA50 NAAA NAALAD2 NACA NACAD NADK NAGLU NALF1 NAMPT NAP1L1 NAPG NARS2 NCAN NCAPD2 NCAPG NCAPG2 NCAPH NCAPH2 NCBP1 NCF2 NCOA1 NCOA3 NCOA6 NCOR1 NCOR2 NCS1 NDNF NDRG4 NDST3 NDUFA3 NDUFA5 NDUFA9 NDUFB1 NDUFB3 NDUFC1 NDUFS4 NDUFS8 NEB NECTIN1 NECTIN3 NEIL3 NEK11 NELFA NEMF NENF NET1 NEU3 NEUROD2 NF2 NFATC2IP NFKBIA NFRKB NFYC NGDN NGF NHERF2 NHP2 NINJ2 NIPA2 NIPSNAP1 NIT2 NKX3-1 NLGN3 NLK NLRX1 NMD3 NME4 NME7 NMRK1 NMT1 NOAZFP NOC3L NOD1 NOL11 NOLC1 NONO NOP56 NOSIP NOTCH4 NOX4 NPAT NPC2 NPDC1 NPEPL1 NPIPA1 NPM1 NPM3 NPR1 NPTX1 NQO2 NR1D2 NR1H3 NR2F2 NR2F6 NR3C2 NR4A3 NR6A1 NRAS NRDC NRDE2 NRG2 NRIP1 NRP1 NRSN2 NSA2 NSF NSFL1C NSG1 NSL1 NSMCE4A NTM NUCB1 NUDCD3 NUDT1 NUDT11 NUDT18 NUDT6 NUP37 NUP58 NUP62 NUP85 NUP88 NUPR1 NUSAP1 NVL NXN NXPH3 NXPH4 NXT1 OARD1 OAT OCA2 ODR4 OGDHL OLFM1 OLFML1 OLIG2 OPA1 ORC2 ORC4 ORC6 OS9 OSBP OSGIN1 OVOL1 OXA1L OXSR1 P3H4 PA2G4 PACS1 PAF1 PAFAH1B3 PAFAH2 PAICS PAIP2B PALM PAMR1 PANX1 PAPSS2 PARD3 PARP12 PARP2 PARPBP PARVA PASK PATJ PATZ1 PBK PCBP4 PCCB PCDH1 PCDH12 PCDH17 PCDH9 PCDHA9 PCDHGC3 PCK1 PCK2 PCLAF PCM1 PCMT1 PCMTD2 PCNA PCNT PCYT1A PCYT1B PDE1B PDE3B PDE6B PDE7B PDGFA PDGFRA PDHA1 PDIA5 PDIA6 PDLIM7 PDS5A PDXDC1 PDZD7 PEA15 PEBP1 PELI1 PEMT PER2 PEX10 PEX13 PEX5 PEX5L PFAS PFDN2 PFDN5 PFKFB1 PFKM PFKP PFN2 PGAM1 PGD PGGT1B PGPEP1 PGRMC1 PHB2 PHF20L1 PHF7 PHF8 PHKB PHLDA3 PIEZO2 PIGT PIGV PIK3CA PIK3R1 PIK3R4 PIK3R5 PITRM1 PJA2 PKD1 PKIG PKM PKN1 PKP1 PLA2G12A PLA2R1 PLAG1 PLAU PLCH1 PLCH2 PLCL2 PLD2 PLEKHA5 PLEKHF1 PLEKHF2 PLEKHG6 PLEKHH3 PLEKHO2 PLIN1 PLIN2 PLK1 PLK4 PLOD3 PLP2 PLPBP PLPPR4 PLS3 PLVAP PLXNA1 PLXNB2 PMF1 PMM1 PMM2 PMPCA PMPCB PMVK PNMA1 PNMA2 PNP PNPLA6 PNPO POFUT1 POLDIP2 POLE POLE2 POLE3 POLG2 POLL POLR2A POLR2C POLR2D POLR2H POLR2J POLR2K POLR3B POLR3D POMGNT1 PON3 POP5 POPDC2 POT1 POU6F1 PPA1 PPA2 PPFIA3 PPFIBP1 PPIA PPIB PPIF PPIG PPIH PPM1E PPM1F PPOX PPP1CA PPP1CC PPP1R10 PPP1R8 PPP1R9A PPP2CA PPP2R2A PPP2R3C PPP2R5B PPP2R5C PPP2R5E PPP4R1 PPP6R2 PPP6R3 PRAF2 PRAMEF10 PRC1 PRCC PRDM13 PRDM5 PRDX3 PRDX4 PRIM1 PRKACA PRKAR2A PRKCI PRKCSH PRKD3 PRKN PRKX PRMT1 PRMT5 PRMT7 PROCR PRORP PRPF18 PRPF39 PRPF4 PRPF8 PRPH2 PRPS2 PRR14 PRR36 PRRC2B PRSS23 PRSS3 PRSS8 PRUNE2 PSIP1 PSKH1 PSMA4 PSMA7 PSMB2 PSMB4 PSMB8 PSMC1 PSMC4 PSMD11 PSMD14 PSMD3 PSMD4 PSMD9 PSME1 PSMG1 PSRC1 PSTPIP2 PTCH2 PTGES3 PTK2B PTMS PTOV1 PTP4A1 PTP4A2 PTPA PTPN12 PTPN2 PTPN4 PTPN7 PTPRK PTPRN PTTG1 PUF60 PUM1 PUM3 PUS1 PVALB PVR PWP1 PXMP2 PYCR1 QDPR QSER1 QSOX1 R3HCC1 R3HCC1L RAB11FIP2 RAB11FIP3 RAB20 RAB23 RAB36 RAB3GAP2 RAB4B RAB5C RABL3 RAD21 RAD51AP1 RAD51D RAD9A RAE1 RAI2 RALA RALB RALGAPA1 RALGPS1 RANGAP1 RAP1B RARG RASA2 RASGRP2 RASSF1 RASSF8 RB1 RBBP4 RBBP6 RBBP7 RBFOX1 RBKS RBM14 RBM22 RBM23 RBM25 RBM28 RBM41 RBM6 RBX1 RCHY1 RCN1 RER1 RETREG3 REXO2 RFC2 RFC3 RFC4 RFC5 RFK RFNG RFTN1 RFX3 RGS14 RGS16 RHEB RHOF RHOG RHOT2 RIBC2 RIF1 RIN1 RIOK2 RITA1 RLIG1 RMC1 RMDN1 RMDN3 RMND5A RNASEH2A RNASET2 RNF10 RNF114 RNF115 RNF123 RNF128 RNF141 RNF170 RNF19A RNF208 RNF24 RNF31 RNF38 RNF4 RNF44 RNFT2 RNH1 RNPEP RNPS1 ROBO1 ROBO3 ROGDI ROR1 RPA1 RPA3 RPAP2 RPAP3 RPGRIP1L RPH3AL RPIA RPL10 RPL11 RPL12 RPL13 RPL15 RPL17 RPL19 RPL22 RPL23A RPL26 RPL27A RPL28 RPL29 RPL30 RPL31 RPL35 RPL35A RPL36 RPL36AL RPL37 RPL37A RPL4 RPL41 RPL5 RPL7 RPL7A RPLP0 RPLP1 RPN1 RPP40 RPS13 RPS14 RPS15A RPS16 RPS19 RPS2 RPS20 RPS21 RPS24 RPS25 RPS27 RPS27A RPS27L RPS29 RPS3A RPS6 RPS6KA1 RPS6KA2 RPS6KA4 RPS6KA6 RPS6KB2 RPSA RRAGA RRAS2 RRM1 RRP15 RRP1B RSAD2 RSBN1 RSF1 RSRC1 RSU1 RTCB RTN2 RTN3 RTP4 RTRAF RUNX1 RUNX1T1 RUNX3 RWDD1 RWDD2B RXRB RXYLT1 RYBP RYR2 RYR3 S100A13 S100A3 S100A5 S100A6 S1PR5 SAC3D1 SACS SAE1 SALL2 SAMD4B SAMM50 SAMSN1 SAR1A SARAF SARDH SAV1 SAXO6 SCAMP1 SCAMP5 SCAND1 SCARB1 SCARF1 SCCPDH SCD SCG5 SCGB1D2 SCML1 SCN2B SCN3B SCNN1D SCPEP1 SDC1 SDC2 SDC3 SDC4 SDHAF3 SDHB SEC11A SEC13 SEC14L1 SEC22A SEC24B SEC24C SEC61A1 SEC61G SECISBP2L SEH1L SEL1L3 SELE SELENOW SEMA3G SEMA5A SEMA6C SENP3 SEPHS1 SEPHS2 SERBP1 SERGEF SERPINB13 SETD2 SETD5 SF3A3 SF3B3 SF3B4 SF3B5 SFMBT1 SFN SFPQ SFSWAP SFXN3 SGF29 SH2D2A SH2D3A SH3BGR SH3BGRL3 SH3BP1 SH3BP2 SH3GL1 SHARPIN SHB SHCBP1 SHOC2 SHQ1 SIDT2 SIGLEC9 SIN3B SIPA1L1 SIRPA SIRT2 SIRT7 SKIC8 SKP1 SLAMF7 SLBP SLC11A1 SLC12A2 SLC16A1 SLC19A2 SLC22A3 SLC22A5 SLC25A1 SLC25A13 SLC25A22 SLC25A44 SLC25A46 SLC25A6 SLC26A6 SLC27A6 SLC2A11 SLC2A3 SLC2A4RG SLC34A2 SLC35A2 SLC35B1 SLC35F6 SLC35G2 SLC36A1 SLC37A4 SLC38A1 SLC3A2 SLC44A4 SLC5A1 SLC66A2 SLC6A11 SLC7A1 SLC7A4 SLC7A6 SLC8A1 SLC9A2 SLC9A8 SLCO1A2 SLIRP SLIT3 SLITRK2 SLITRK5 SLTM SMAD2 SMARCC1 SMARCC2 SMARCE1 SMC2 SMC4 SMCHD1 SMG1 SMTN SMU1 SNCA SNED1 SNPH SNRNP25 SNRPA SNRPA1 SNRPB SNRPD1 SNRPD2 SNRPE SNRPF SNRPG SNW1 SNX17 SNX3 SNX6 SOD3 SORD SOS1 SOX4 SP1 SP140 SP4 SPA17 SPACA9 SPAG9 SPAST SPATA2 SPATA7 SPC25 SPCS3 SPDEF SPDL1 SPEN SPI1 SPIDR SPIN1 SPINT1 SPOCK3 SPON2 SPR SPRY2 SPSB1 SPSB3 SPTAN1 SQSTM1 SRCAP SREBF1 SRGAP3 SRI SRP54 SRP9 SRPK3 SRPRB SRRD SRSF10 SRSF7 SS18L2 SSB SSBP1 SSNA1 SSR1 SSR3 SSR4 ST7 STAC STAG1 STAG3 STAMBP STAT3 STC2 STIP1 STK11 STK3 STMN1 STMN3 STOML1 STOML2 STRADA STUB1 STX10 STX16 STXBP1 STXBP2 STXBP3 SUB1 SUGCT SUGP2 SULT1E1 SUMO3 SUOX SUPT16H SUPT3H SUPT4H1 SUPV3L1 SUZ12 SYNCRIP SYNDIG1 SYNE1 SYNGR1 SYNJ1 SYNPO SYPL1 SYT13 TACC3 TAF10 TAF12 TAF13 TAF1A TAF1B TAF5 TAF5L TAF6L TAF7 TANK TARS1 TARS2 TAS2R16 TASL TASOR2 TBC1D12 TBC1D15 TBC1D4 TBC1D8B TBL1X TBL2 TBP TBPL1 TBX1 TBX21 TCAF1 TCEA2 TCF20 TCIM TCL1A TCN2 TCP1 TCP11L1 TDP1 TEAD4 TECPR2 TECR TEF TEFM TELO2 TERF1 TES TESC TEX264 TFAM TFB1M TFB2M TFCP2 TFEC TFF3 TFIP11 TFPI TGFB3 TGFBI TGIF1 TGM2 THADA THAP11 THEM6 THOC1 THOC5 THSD7A TIMELESS TIMM13 TIMM23 TIMM9 TIMP4 TIPIN TK1 TKT TLE1 TLE3 TLK1 TLN1 TLN2 TLR1 TM6SF1 TM9SF2 TMBIM6 TMCO1 TMED10 TMED2 TMED9 TMEM106C TMEM109 TMEM11 TMEM127 TMEM140 TMEM147 TMEM14B TMEM158 TMEM176B TMEM185B TMEM230 TMEM260 TMEM35A TMEM50A TMEM53 TMEM59 TMEM74B TMEM8B TMEM94 TMEM97 TMPO TMT1A TMUB2 TMX2 TNFAIP3 TNFRSF10B TNFRSF12A TNFRSF1A TNFRSF21 TNFRSF4 TNFSF13 TNKS TNNI3 TNNI3K TNNT2 TOMM20 TOMM22 TOMM34 TOMM70 TOP2A TOPBP1 TOR1AIP1 TOX4 TP73 TPCN1 TPI1 TPMT TPO TPPP TPX2 TRAF3 TRAF3IP3 TRAPPC11 TRAPPC3 TRAPPC4 TRAPPC9 TRDMT1 TREM2 TRHDE TRIAP1 TRIB1 TRIB3 TRIM15 TRIM2 TRIM22 TRIM24 TRIM3 TRIM31 TRIM33 TRIM36 TRIM46 TRIP13 TRIP4 TRMT2A TRMT2B TRMT61A TRO TROAP TRPC1 TRPC6 TSC22D2 TSFM TSKU TSLIG3A TSNAX TSPAN14 TSPAN3 TSPAN4 TSPAN5 TSPO TSR1 TTC1 TTC12 TTC33 TTC38 TTK TTLL4 TUBA1B TUBA4B TUBB TUBB4B TUBG1 TUBGCP4 TUFM TUSC3 TXLNA TXN TXNDC15 TXNDC9 TXNIP TXNRD1 TYMS TYRO3 TYROBP U2AF1 UAP1 UBA2 UBA52 UBAP1 UBE2A UBE2C UBE2D3 UBE2J1 UBE2L6 UBE2M UBE2S UBE2W UBE2Z UBE3B UBE3C UBP1 UBR4 UBXN1 UCHL5 UCN UFSP2 UGCG UGT8 ULK1 UMPS UNC119B UNC13A UNC5C UPF3A UPF3B UQCR10 UQCRFS1 UQCRH URI1 UROS USE1 USO1 USP20 USP21 USP22 USP27X USP34 USP48 USP49 USP9X UTP11 UTP18 UTP3 VAMP1 VAPA VAT1 VAV2 VDAC1 VDAC2 VEGFA VEGFD VEZF1 VHL VKORC1 VNN2 VPS26A VPS26C VPS35L VPS45 VPS4B VPS54 VRK1 VSIG4 VTI1B WAPL WASF2 WASHC4 WDR1 WDR25 WDR3 WDR41 WFS1 WIPF2 WNT11 WNT4 WWOX XCL1 XPNPEP1 XPO1 XPO6 YBX1 YIF1A YJU2B YME1L1 YOD1 YTHDC1 YTHDC2 YTHDF2 YWHAB YWHAE YWHAH ZBTB16 ZBTB3 ZC2HC1A ZC3H13 ZC3H3 ZCCHC4 ZFP2 ZFP37 ZFP69B ZFYVE26 ZFYVE9 ZKSCAN1 ZKSCAN3 ZKSCAN4 ZMAT3 ZMAT4 ZMIZ2 ZMPSTE24 ZMYM1 ZNF117 ZNF132 ZNF143 ZNF146 ZNF189 ZNF197 ZNF225 ZNF250 ZNF254 ZNF268 ZNF331 ZNF395 ZNF419 ZNF423 ZNF430 ZNF440 ZNF444 ZNF446 ZNF460 ZNF467 ZNF500 ZNF532 ZNF550 ZNF576 ZNF593 ZNF606 ZNF623 ZNF654 ZNF667 ZNF675 ZNF688 ZNF75D ZNF771 ZNF79 ZNF839 ZNHIT3 ZWILCH ZWINT
